Paper: PMC5584155
Gene lists read by software from the paper's tables and supplementary files (Rummagene). Names were converted to human gene symbols, whatever the organism studied; row order is not kept.

Column: oncotarget-08-50489-s011.xlsx-Sheet1-Unnamed_2
Genes (171): KLHL6 MRPL47 RTP1 FXR1 SST NCBP2 PIGZ LMLN PCYT1A B3GNT5 CLCN2 FAM131A MECOM NLGN1 TMEM207 PPP1R2 ATP11B CRYGS THPO ACTRT3 POLR2H ST6GAL1 GNB4 GOLIM4 EIF2B5 SLITRK3 MCF2L2 RTP4 CLDN11 LRRC31 MAP3K13 TM4SF19 DRC9 DNAJB11 PLD1 ECE2 NAALADL2 FETUB MELTF FBXO45 PSMD2 TPRG1 TTC14 AHSG ZMAT3 ADIPOQ YEATS2 LRCH3 LRRC34 PLAAT1 DVL3 FGF12 IL1RAP TBL1XR1 ATP13A4 EPHB3 PEX5L HTR3D CEP19 USP13 UBXN7 ZDHHC19 TNFSF10 FNDC3B HES1 KNG1 LAMP3 CHRD XXYLT1 MUC20 PRKCI PIK3CA BCL6 ACTL6A TFRC SLC2A2 SEC62 CAMK2N2 HRG CLDN1 RFC4 HTR3C LSG1 RTP2 UTS2B ZNF639 LIPH MAP6D1 FAM43A SI ATP13A5 DGKG AP2M1 ALG3 TP63 RNF168 OSTN FYTTD1 TNK2 MB21D2 APOD TRA2B SERPINI1 DNAJC19 LPP TBCCD1 SPATA16 SKIL MCCC1 RPL39L TMEM41A BCHE KLHL24 CCDC50 NDUFB5 PHC3 SLC51A ECT2 NCEH1 SAMD7 MUC4 MAGEF1 HTR3E PAK2 CLDN16 ABCC5 SENP5 WDR53 TMEM44 OPA1 BDH1 PDCD10 CPN2 SENP2 MYNN EIF4G1 EIF5A2 RPL22L1 CCDC39 SERPINI2 GPR160 RUBCN ACAP2 GP5 ABCF3 RPL35A NRROS ATP13A3 EHHADH KCNMB2 DCUN1D1 PARL SMCO1 PIGX EIF4A2 ZBBX MFN1 KCNMB3 DYNLT2B P3H2 GHSR TNIK LRRC15 DLG1 WDR49 SLC7A14 SOX2 MASP1 ETV5 IGF2BP2 VPS8

Column: oncotarget-08-50489-s011.xlsx-Sheet1-Unnamed_3
Genes (153): PSCA KCNQ3 ZFP41 FBXL6 LRRC14 TBC1D31 TYW2 GPIHBP1 BOP1 TSNARE1 FBXO32 ZNF16 TMEM65 ADCK5 MAF1 ZNF7 ZC3H3 EIF3H SHARPIN TRAPPC9 SLA CYRIB VPS28 C8orf76 EXT1 FAM91A1 SLC52A2 MAPK15 C8orf33 ADGRB1 MTSS1 ZNF623 FOXH1 EFR3A RNF139 TRIB1 DERL1 OC90 TIGD5 ZNF251 CYP11B1 SLC30A8 ZNF34 NDUFB9 KHDRBS3 PPP1R16A ZNF572 SACK1H PTP4A3 ATAD2 TG EPPK1 ZNF696 DNAAF11 CHRAC1 ASAP1 NSMCE2 AGO2 GFUS PUF60 PARP10 PLEC CYP11B2 TATDN1 DEPTOR ZHX2 HAS2 GML SAMD12 CPSF1 NAPRT MRPL13 PHF20L1 LRATD2 LYPD2 SPATC1 ZFTRAF1 JRK DENND3 PYCR3 TOP1MT SLC45A4 TNFRSF11B UTP23 LYNX1 TONSL COL14A1 ZNF517 LY6D SLURP1 MTBP PTK2 RPL8 TAF2 COLEC10 MAFA SCX CYC1 RHPN1 LRRC24 ADCY8 NDRG1 TMEM71 SACK1A GPT GRINA SLC33A2 NRBP2 SNTB1 ARC WASHC5 EEF1D SQLE ENPP2 CCN4 OPLAH RAD21 KCNK9 LY6K NTAQ1 THEM6 MED30 HGH1 KLHL38 ANXA13 MAL2 FER1L6 SCRIB EXOSC4 ZNF707 RECQL4 ZFAT MROH6 GPAA1 HSF1 ZHX1 GPR20 LY6H KIFC2 LY6E ST3GAL1 GLI4 MYC DGAT1 GSDMC DSCC1 SLC39A4 ZNF250 COL22A1 FAM135B SCRT1 GSDMD COMMD5

Column: oncotarget-08-50489-s011.xlsx-Sheet1-Unnamed_5
Genes (293): TET2 TLR2 RAP1GDS1 MAPK10 ADH5 SPARCL1 HELQ FABP2 MRPL1 CTSO STPG2 SLC25A31 PLA2G12A ADH7 GYPA PRKG2 NOCT ELMOD2 SEC31A BMP2K PARM1 FGG MYOZ2 ASIC5 FGF2 PRDM5 JADE1 CDKL2 SMARCAD1 PPA2 ABHD18 PITX2 SLC9B2 NDUFC1 CCNI DKK2 ABRAXAS1 MFSD8 ADAD1 SYNPO2 ADH1C NPNT PDE5A ALPK1 INTU PTPN13 AFF1 BTC IL21 BMPR1B MAP9 SLC10A6 RAB33B ABCE1 AP1AR INTS12 CXCL11 RBM46 NDST3 SEC24B FNIP2 ARFIP1 CLGN UBE2D3 MAB21L2 EMCN CAMK2D BMP3 C4orf33 HERC5 HSD17B13 SCD5 HNRNPD LARP1B CISD2 SETD7 POU4F2 PLRG1 RXFP1 ADH1B ETNPPL GLRB UNC5C SCLT1 LIN54 GYPE DSPP INPP4B RPL34 ATOH1 HPSE GATB CFI SMARCA5 FGB RASGEF1B GYPB ADH6 MAD2L1 PCDH18 HSPA4L ARHGAP10 WDFY3 HADH NUP54 LRAT RCHY1 ENPEP DAPP1 RNF150 SMAD1 SMIM43 EXOSC9 C4orf17 GRIA2 ETFDH TRIM2 STBD1 CDS1 ARSJ DNAJB14 NAP1L5 MGST2 LAMTOR3 MTTP DCHS2 CYP2U1 ANK2 NUDT9 TDO2 MCUB USO1 CXXC4 ENOPH1 LRBA BANK1 COPS4 PRSS48 BBS12 SH3D19 OTUD4 BLTP1 ODAPH SLC39A8 LARP7 TMEM154 SLC9B1 FAM13A ABCG2 SLC10A7 HSD17B11 FGA FBXW7 THAP9 TMEM131L ADH1A NAA11 PDGFC IL15 GRID2 FAT4 PABPC4L H2AZ1 KLHL8 PPP3CA DMP1 TIGD4 GK2 NPY2R GUCY1A1 PDHA2 PPM1K ELF2 TIFA SCOC SLC7A11 G3BP2 TSPAN5 RRH FAM241A IBSP CASP6 CXCL9 GPRIN3 CFAP299 TIGD2 PRSS12 PGRMC2 PLAC8 COL25A1 EDNRA ANTXR2 SNCA MAML3 PPEF2 ANAPC10 PLK4 DCLK2 MND1 CCNG2 PRDM8 TACR3 NR3C2 AIMP1 HERC6 ART3 TRMT10A PDLIM5 HNRNPDL CCNA2 BDH2 TTC29 ZGRF1 TNIP3 QRFPR UGT8 NDST4 RAPGEF2 SEC24D MGARP TMEM144 CENPE HHIP SDAD1 MRPS18C NEUROG2 CXCL13 EGF SPP1 MMRN1 LRIT3 THAP6 MMAA SGMS2 METAP1 USP38 ZNF827 CNOT6L PIGY USP53 FHDC1 RNF175 SPRY1 AFG2A PAPSS1 SFRP2 ADH4 ARHGAP24 CXCL10 NKX6-1 NAAA LSM6 COQ2 GAR1 FRAS1 GASK1B PAQR3 NAA15 PPID SOWAHB TRAM1L1 HERC3 FGF5 AREG NFKB1 NUDT6 MEPE NDNF C4orf36 TRPC3 PKD2 BBS7 GAB1 NOAZFP GSTCD ANXA3 IL2 OSTC ANKRD50 UCP1 PCDH10 SHROOM3 SCARB2 ELOVL6 TMEM184C TBC1D9 LEF1 ANXA5 RPS3A DDIT4L MANBA GUCY1B1 EIF4E

Column: oncotarget-08-50489-s011.xlsx-Sheet1-Unnamed_6
Genes (36): FRG2 FAM149A WWC2 CENPU CCDC110 UFSP2 CDKN2AIP MTNR1A FRG1 PRIMPOL HELT ACSL1 SLC25A4 TRIML2 CASP3 SORBS2 IRF2 TRIML1 ENPP6 RWDD4 KLKB1 F11 TRAPPC11 ZFP42 DCTD SNX25 CFAP97 CLDN22 TLR3 LRP2BP DUX4 PDLIM3 ING2 CYP4V2 ANKRD37 STOX2

Column: oncotarget-08-50489-s011.xlsx-Sheet1-Unnamed_7
Genes (128): MSH3 FOXD1 CARTPT ACOT12 ZFYVE16 OTP SLC30A5 SMN1 SV2C WDR41 MTX3 POC5 NAIP RNF180 ANKRA2 SETD9 SREK1IP1 RASGRF2 MAP3K1 F2R ERBIN BHMT BHMT2 SMN2 TNPO1 PDE4D GCNT4 TMEM174 BTF3 COX7C RPS23 ADGRV1 UTP15 MAP1B RAB3C CMYA5 ZNF366 CD180 CCDC125 F2RL2 KGD4 DHFR IPO11 DIMT1 ELOVL7 GFM2 MAST4 CWC27 HTR1A ACTBL2 MARVELD2 ARRDC3 SERF1A HAPLN1 SSBP2 TMEM171 FAM151B PIK3R1 TMEM161B ARSB S100Z CCNH SREK1 GTF2H2 POLR3G CDK7 EDIL3 PTCD2 LYSMD3 CERT1 ANKRD34B DEPDC1B ZCCHC9 ERCC8 TAF9 ZBED3 TRIM23 FCHO2 HOMER1 CRHBP MIER3 TMEM167A NSA2 MCCC2 CETN3 POLK PLK2 ENC1 RGS7BP TBCA NDUFAF2 GPBP1 ADAMTS6 CKMT2 VCAN PDE8B TENT2 NLN SGTB JMY XRCC4 SPZ1 DMGDH PPWD1 MRPS27 HEXB HMGCR CENPH SERINC5 RAD17 BDP1 SERF1B AP3B1 OCLN ATG10 THBS4 GAPT CCNB1 LHFPL2 IQGAP2 F2RL1 AGGF1 MEF2C SCAMP1 CENPK RASA1 KIF2A ARHGEF28

Column: oncotarget-08-50489-s011.xlsx-Sheet1-Unnamed_8
Genes (126): LPA PRKN MYCT1 PLEKHG1 TBXT TULP4 ZDHHC14 SYNJ2 GTF2H5 VIP ULBP2 TFB1M SASH1 ACAT2 CNKSR3 C6orf120 AGPAT4 ZC3H12D LTV1 MAS1 SLC22A2 PPIL4 SMOC2 RSPH3 PLAGL1 NMBR LATS1 UTRN RAET1E STX11 IYD KATNA1 TCP1 SHPRH IPCEF1 FBXO5 ADGB CCDC170 FAM120B TTLL2 SAMD5 PLG C6orf118 ADGRG6 IGF2R UST TBP TMEM181 PEX3 ARID1B ULBP1 PDE10A DLL1 SYNE1 FBXO30 VTA1 SFT2D1 NOX3 WDR27 TAB2 FUCA2 FNDC1 MTRF1L RMND1 KIF25 PACRG GPR31 SLC22A3 RAET1G PSMB1 PPP1R14C AFDN RGS17 PHF10 SERAC1 CCR6 ZBTB2 PNLDC1 RAB32 STXBP5 RPS6KA2 PHACTR2 DACT2 DYNLT1 ADAT2 AKAP12 SNX9 QKI WTAP NUP43 ERMARD DCPH1 AIG1 ULBP3 DYNLT2 TIAM2 EZR MTHFD1L SCAF8 THBS2 GRM1 PDCD2 TAGAP PRR18 SOD2 SLC22A1 PCMT1 CLDN20 MRPL18 CITED2 LRP11 CEP43 GINM1 HIVEP2 OPRM1 RNASET2 ESR1 EPM2A FRMD1 SF3B5 MAP3K4 MPC1 SYTL3 RAET1L SUMO4 UNC93A

Column: oncotarget-08-50489-s011.xlsx-Sheet1-Unnamed_9
Genes (171): CSGALNACT1 CHMP7 CSMD1 DEFB134 DEFB104B EPHX2 BMP1 SCARA5 MCPH1 CTSB NAT2 ZNF395 GSR RP1L1 DEFA1 PRSS55 TRMT9B PINX1 NUDT18 USP17L2 ADAMDEC1 SGCZ MSR1 FDFT1 DEFA6 POLR3D XPO7 TNKS FGL1 DEFB106B CLU C8orf74 HR PPP1R3B MYOM2 MSRA TNFRSF10D PIWIL2 STMN4 LONRF1 TUSC3 AGPAT5 INTS10 PCM1 SARAF TDRP DPYSL2 TNFRSF10A SLC39A14 ADAM7 NEFL SORBS3 BNIP3L RBPMS LEPROTL1 TNFRSF10C PNOC PNMA2 SLC18A1 BLK DEFB107A SCARA3 CHRNA2 PEBP4 CDCA2 FBXO16 FAM86B1 DEFB104A DEFB1 PRAG1 KBTBD11 XKR6 OR4F21 TEX15 FAM167A DEFB136 DEFB130A NEFM DEFA4 CCDC25 NEIL2 ANGPT2 SLC25A37 FGF17 ZNF596 DEFB105A CLN8 LPL SPAG11B LOXL2 BIN3 SH2D4A GFRA2 TRIM35 GNRH1 ADRA1A EXTL3 HMBOX1 DLGAP2 ARHGEF10 EGR3 PHYHIP STC1 LGI3 FGF20 RHOBTB2 ERICH1 DEFB107B ADAM28 DMTN NUGGC GATA4 PPP2CB ENTPD4 ASAH1 KIF13B PDLIM2 LZTS1 DEFA5 GTF2E2 CLDN23 PTK2B CCAR2 NPM2 PPP3CC SFTPC DEFB103A ERI1 DUSP4 PBK REEP4 MTMR9 PSD3 MTMR7 ATP6V1B2 DEFB106A SPAG11A VPS37A XKR5 KCTD9 INTS9 UBXN8 DEFA3 NKX3-1 DCTN6 NAT1 MICU3 CNOT7 ZDHHC2 DLC1 MFHAS1 DEFB103B SOX7 ELP3 EBF2 FBXO25 DEFB105B DOCK5 FZD3 TNFRSF10B ESCO2 FHIP2B SLC35G5 PDGFRL PPP2R2A WRN SLC7A2 DOK2 MTUS1 PURG C8orf58

Column: oncotarget-08-50489-s011.xlsx-Sheet1-Unnamed_10
Genes (203): LEPROTL1 ERLIN2 DEFB104A PPP2CB FAM167A DPYSL2 NEFM TUSC3 ELP3 USP17L2 PBK ASAH1 TRMT9B SGCZ CHRNA2 ASH2L KBTBD11 DEFB103B CCAR2 HMBOX1 GTF2E2 ZNF596 CLU GFRA2 TNFRSF10C ADAM28 DEFA4 TRIM35 DCTN6 NAT2 ESCO2 CCDC25 MTUS1 C8orf74 ADAM9 MTMR9 LSM1 SLC18A1 DEFA3 DEFB105A ZNF703 FGL1 VPS37A FAM86B1 TM2D2 FGFR1 ADAM7 TTI2 SOX7 PNOC ATP6V1B2 MYOM2 DLC1 DMTN DOK2 KCTD9 ADGRA2 PLPBP PLPP5 DEFB105B SLC7A2 PSD3 CSGALNACT1 DEFB106B NUGGC SPAG11A WRN ZNF395 INTS9 SCARA3 ERI1 CLN8 PINX1 BNIP3L ANGPT2 SLC35G5 SLC25A37 CDCA2 RBPMS GATA4 PEBP4 AGPAT5 DEFA1 RNF122 XKR6 PURG DOCK5 PDLIM2 SLC39A14 FDFT1 FGF20 CNOT7 ADRB3 ENTPD4 HTRA4 GSR CTSB DUSP4 REEP4 TACC1 INTS10 KCNU1 DEFB134 TEX15 RP1L1 FBXO25 PNMA2 DEFA6 FHIP2B SCARA5 LZTS1 TNFRSF10B PPP1R3B GOT1L1 ADAM32 DEFB107A EPHX2 FZD3 EGR3 ADRA1A ERICH1 C8orf58 EIF4EBP1 PPP2R2A ZDHHC2 PPP3CC DEFB130A BMP1 SH2D4A NUDT18 NAT1 NEIL2 RAB11FIP1 NKX3-1 LOXL2 BIN3 LETM2 GNRH1 MAK16 EBF2 SARAF SPAG11B PHYHIP POFUT3 PRAG1 HR MFHAS1 DEFB1 DEFB106A PRSS55 STC1 BRF2 XKR5 TDRP SFTPC TNKS POLR3D BLK DLGAP2 STMN4 MSR1 CSMD1 XPO7 STAR RHOBTB2 CLDN23 PIWIL2 TNFRSF10A FGF17 DUSP26 LPL BAG4 EXTL3 MCPH1 DDHD2 UNC5D LGI3 ADAMDEC1 MSRA DEFB107B MTMR7 ARHGEF10 UBXN8 SORBS3 FBXO16 NPM2 PTK2B TNFRSF10D PDGFRL DEFB136 LONRF1 NRG1 PLEKHA2 CHMP7 NSD3 KIF13B NEFL OR4F21 DEFA5 MICU3 DEFB104B PCM1 DEFB103A

Column: oncotarget-08-50489-s011.xlsx-Sheet1-Unnamed_11
Genes (21): IFNA1 KLHL9 IFNA7 ELAVL2 MTAP IFNA8 CDKN2B IFNA2 IFNA6 IFNA10 IFNE IFNA14 IFNA4 IFNA17 DMRTA1 IFNA21 IFNW1 IFNA13 CDKN2A IFNA16 IFNA5

Column: oncotarget-08-50489-s011.xlsx-Sheet1-Unnamed_12
Genes (333): DPCD CUEDC2 PNLIP SORBS1 CLRN3 STN1 KNDC1 FRAT1 MYOF RGS10 INSYN2A SHTN1 TACC2 CNNM1 FRA10AC1 PPRC1 ZNF518A TRUB1 HHEX TBC1D12 UTF1 ADD3 LDB1 UBTD1 BUB3 NPM3 ARMH3 BMPR1A MINPP1 ATE1 GOLGA7B ELOVL3 TECTB PAX2 SLC18A2 STAMBPL1 ITPRIP PRLHR TRIM8 CALY OGA HIF1AN HTR7 BAG3 CPXM2 CEP55 LIPN GPR26 PTEN DHX32 CWF19L1 CH25H BCCIP HECTD2 MTG1 LOXL4 SFXN4 LIPA BLOC1S2 PI4K2A C10orf90 CALHM2 WNT8B PPP2R2D PNLIPRP2 SCD EBF3 WAPL ATAD1 CYP2C19 CCSER2 LIPK NFKB2 MMS19 TAF5 TM9SF3 R3HCC1L COX15 PANK1 IFIT1B AS3MT SPRN SMC3 POLL FOXI2 ADGRA1 GSTO1 FBXL15 GSTO2 IKZF5 MGMT TNKS2 CC2D2B SYCE1 CPEB3 FAM204A ABCC2 FRAT2 FGF8 IFIT3 CALHM1 KIF20B CYP26C1 ERLIN1 SFR1 SEMA4G CCDC186 MXI1 NOC3L NT5C2 FHIP2A PRAP1 FBXW4 NHLRC2 BTAF1 GFRA1 SNCG CTBP2 SLIT1 TIAL1 LBX1 PDZD8 ZDHHC6 DNMBP PWWP2B MMP21 HPSE2 ACTR1A RGR ARMS2 FAM24B LHPP OPALIN HPS1 ABRAXAS2 NPS ATP5MK PDLIM1 KIF11 NUTM2D LRIT1 CACUL1 LRRC27 CFAP58 TCTN3 SHLD2 KCNIP2 MKI67 NKX6-2 DNTT WBP1L CYP2E1 PAOX DENND10 C10orf95 EXOSC1 C10orf88 BTBD16 C10orf62 CYP26A1 DUX4 IFIT1 PLCE1 UROS NRAP TDRD1 HMX3 SHOC2 BTRC RBP4 LGI1 ECHS1 IFIT5 C10orf120 PKD2L1 OAT KCNK18 KAZALD1 ADAM12 ANKRD2 ACSL5 ACSM6 HELLS OPN4 NDUFB8 HABP2 MMRN2 HMX2 CUZD1 LIPJ NOLC1 RNLS ENTPD1 INPP5A ZRANB1 MCMBP INA EDRF1 GLRX3 GOT1 PLEKHA1 COL17A1 NKX2-3 ADAM8 PDZD7 PDCD4 ACADSB LZTS2 SFXN2 SMNDC1 SLK DCLRE1A ARL3 DPYSL4 NUTM2A TLL2 EIF3A PPP1R3C AFAP1L2 PDCD11 IFIT2 ANKRD1 CYP2C8 ADRA2A ABLIM1 PSD GPAM RPP30 DUSP5 SLC68A1 SH3PXD2A NANOS1 SEC23IP FFAR4 PDE6C FAM53B VAX1 EMX2 PGAM1 SLC16A12 SUFU SLC25A28 BLNK SLC35G1 ACTA2 ADIRF CCNJ CHUK CUTC EEF1AKMT2 ENTPD7 LIPF MORN4 FAS CPN1 SFXN3 INPP5F RAB11FIP2 CHST15 GLUD1 SORCS1 TCERG1L GBF1 TUBGCP2 ZFYVE27 SLF2 FGFBP3 CFAP46 PAPSS2 SEC31B PNLIPRP1 NSMCE4A CFAP43 FANK1 VWA2 PCGF5 HOGA1 FUOM CYP2C9 CYP17A1 AVPI1 PIK3AP1 FGFR2 ARHGAP19 ATRNL1 XPNPEP1 PCGF6 STK32C IDE CRTAC1 PYROXD2 HPS6 HTRA1 FAM24A BORCS7 LDB3 GRID1 SPMIP5 ADRB1 PNLIPRP3 DMBT1 PLPP4 ALDH18A1 CYP2C18 PSTK ANKRD22 LCOR EXOC6 PRDX3 FRG2B TLX1 ZDHHC16 CASP7 SORCS3 MRPL43 VENTX HSPA12A ZNF511 TCF7L2 LRIT2 SFRP5 DOCK1 PTPRE NEURL1 CCDC172 BNIP3 JAKMIP3 PITX3 PLEKHS1 RRP12 GRK5 CNNM2 VTI1A
